Paper: PMC11327325
Gene lists read by software from the paper's tables and supplementary files (Rummagene). Names were converted to human gene symbols, whatever the organism studied; row order is not kept.

Column: 41598_2024_70059_MOESM3_ESM.xls-targets-Table_S3_Drug_Disease_Venn_Diagram_Target_List
Genes (469): ABAT, ABCA2, ABO, ACACA, ACE2, ACHE, ACP3, ACSL1, ACSL4, ACTA1, ACTB, ADH1B, ADH1C, ADRA1A, ADRA1B, ADRA1D, ADRA2A, ADRA2B, ADRA2C, ADRB2, AGTR1, AHR, AHSA1, AKR1B1, AKR1C1, AKR1C2, AKR1C3, AKT1, ALAD, ALDH2, ALOX12, ALOX5, AMY1A, AMY2A, AMY2B, ANXA1, APOA1, APOB, APOD, AR, ATM, ATOX1, ATP5F1A, ATP5F1B, ATP5F1C, AURKB, B4GALT4, BACE1, BAD, BAP1, BARD1, BAX, BBC3, BCHE, BCL2, BCL2L1, BIRC5, BTK, BUB1, CA1, CA12, CA14, CA2, CA3, CA4, CA5A, CA5B, CA6, CA7, CA9, CACNA2D1, CASP3, CASP8, CASP9, CAT, CAV1, CBR1, CCL2, CCNA2, CCNB1, CCNB1IP1, CCND1, CD40LG, CD5L, CDC20, CDC25B, CDC25C, CDC37, CDK2, CDK4, CDK6, CDK7, CDKN1A, CDKN1B, CDKN2A, CDKN2AIP, CEBPB, CES1, CFTR, CHEK1, CHEK2, CHI3L1, CHRM1, CHRM2, CHRM3, CHUK, CLDN4, COL1A1, COL3A1, COL7A1, COMT, COX4I1, COX5A, COX5B, COX6A2, COX6B1, COX6C, COX7A1, COX7B, COX7C, COX8A, CPT1A, CPT2, CRAT, CROT, CRP, CRYAB, CRYZ, CSNK2A1, CSNK2B, CTNNA1, CTNNB1, CTRB1, CTSD, CXCL10, CXCL11, CXCL2, CXCL8, CYCS, CYP19A1, CYP1A1, CYP1A2, CYP1B1, CYP21A2, CYP24A1, CYP2A6, CYP2B6, CYP2C9, CYP2E1, CYP3A4, DCAF5, DHFR2, DIO1, DNMT1, DNTT, DPP4, DRD1, DRD2, DUOX2, E2F1, E2F2, ECE1, EGF, EGFR, EGLN1, EIF3F, EIF6, ELK1, EP300, ERBB2, ERBB3, ESR1, ESR2, ESRRA, ESRRB, ESRRG, F2, F2R, F3, F7, FABP5, FABP6, FAS, FCER2, FECH, FHIT, FN1, FOS, FOSL1, FOSL2, FTL, GABBR1, GABRA1, GABRA2, GABRA3, GABRA4, GABRA5, GABRA6, GABRG1, GABRG2, GABRG3, GADD45A, GAS6, GATM, GCK, GFAP, GH1, GHR, GJA1, GLB1, GLRA1, GLT6D1, GLTP, GLUL, GNPDA1, GOT1, GOT2, GPBAR1, GPER1, GPT, GRIA1, GRIA2, GSK3B, GSTM1, GSTM2, GSTP1, HAS2, HBA1, HBB, HCK, HDAC6, HERC5, HIBCH, HIF1A, HK1, HK2, HMGCR, HMOX1, HPGD, HSD11B1, HSD11B2, HSD3B1, HSD3B2, HSF1, HSP90AA1, HSPA2, HSPA5, HSPB1, ICAM1, IFNA1, IFNB1, IFNG, IGF1R, IGF2, IGFBP3, IKBKB, IL10, IL13, IL1A, IL1B, IL2, IL4, IL6, INS, INSR, IRF1, ITGAL, ITGB2, ITGB5, JAK1, JAK3, JUN, JUP, KANSL3, KCNH2, KCNJ11, KCNMA1, KDR, KLK3, KRTAP5-2, KRTAP5-3, LARS1, LCT, LCTL, LDLR, LEPR, LGALS2, LGALS3, LGALS7, LTA4H, LYZ, MAOA, MAOB, MAP2K5, MAPK1, MAPK12, MAPK14, MAPK3, MAPK8, MAPK9, MB, MCL1, MDC1, MDM2, ME2, MGAM, MIF, MKI67, MMP1, MMP2, MMP3, MMP9, MPO, MS4A2, MSLN, MT-CO1, MT-CO2, MT-CO3, MT-ND6, MT2A, MTTP, MYC, NCAN, NCF1, NCOA1, NCOA2, NCOR1, NFATC1, NFE2L2, NFKB1, NFKB2, NFKBIA, NKX3-1, NOS1, NOS2, NOS3, NOX5, NPEPPS, NPPB, NQO1, NQO2, NR1H4, NR1I2, NR1I3, NR3C1, NR3C2, NUDT9, ODC1, OLR1, P4HB, PARP1, PBK, PCOLCE, PDE10A, PDE3A, PDGFA, PGP, PGR, PIK3CG, PIM1, PKIA, PLA2G1B, PLAT, PLAU, PLIN2, PLK1, PLK2, PML, PON1, POR, PPARA, PPARD, PPARG, PPARGC1B, PPP3CA, PRKACA, PRKCA, PRKCB, PRKCD, PRKCG, PRLR, PRSS1, PSMD3, PTEN, PTGER2, PTGER3, PTGFR, PTGS1, PTGS2, PTK2B, PTPN1, PYGL, PYGM, RAD51, RAF1, RASA1, RASGRF2, RASSF1, RB1, RBM45, RELA, RHO, RHOA, RTCB, RUNX1T1, RUNX2, RUVBL2, RXRA, RXRB, SAFB, SCN5A, SELE, SELP, SERPINE1, SF3B3, SFTPD, SHBG, SI, SIGLEC1, SIGMAR1, SIRT1, SLC22A4, SLC22A5, SLC25A20, SLC25A29, SLC2A4, SLC6A2, SLC6A3, SLC6A4, SLPI, SMARCA5, SOAT1, SOAT2, SOD1, SOD2, SPP1, SQLE, SREBF1, SREBF2, STAT1, STAT3, STK17B, SULT1E1, SULT2B1, SYK, TAS1R2, TDRD7, TEP1, TFF1, TGFB1, TGFB1I1, TGFB2, THBD, TIMP1, TIMP2, TNF, TOP1, TOP2A, TP53, TPI1, TRPM2, TYR, UBA1, UGT1A1, UGT3A1, VCAM1, VEGFA, VKORC1, XDH

Column: 41598_2024_70059_MOESM3_ESM.xls-targets-Unnamed_1
Genes (496): ABCA1, ACADM, ACE, ACE2, ACKR1, ACKR2, ACTA1, ACTB, ADA, ADA2, ADAM10, ADAM17, ADAMTS13, ADCY1, ADCY10, ADCYAP1, ADIPOQ, ADORA2B, ADRB1, ADRB2, AFP, AGBL5, AGER, AGL, AGT, AGTR1, AGTR2, AHR, AHSG, AIFM1, AKR1A1, ALB, ALDH9A1, ANPEP, ANXA5, AP2M1, APOA1, APOB, APOBEC3G, APOC3, APOE, ARF4, B2M, BCL2, BDNF, BMP6, BST2, BTD, C3, C4A, C4B, C5, CALCA, CALCOCO2, CALR, CAPN10, CASP1, CASP3, CASR, CAT, CAV1, CCK, CCL11, CCL2, CCL3, CCL4, CCL5, CCND3, CCR3, CCR5, CCRL2, CD14, CD209, CD28, CD36, CD40, CD40LG, CD46, CD55, CD59, CD79A, CDH13, CDK2, CDKN1B, CDKN2A, CEBPB, CEBPD, CES1, CETP, CFB, CFD, CFI, CFP, CFTR, CGAS, CH25H, CHRM3, CISH, CLDN2, CLDN5, CLEC4M, CLU, CNR1, CNTF, CP, CR1, CREBBP, CRH, CRP, CS, CSF2, CTLA4, CTSB, CTSD, CTSL, CXADR, CXCL1, CXCL10, CXCL12, CXCL2, CXCL5, CXCL8, CXCL9, CYB5A, CYBB, CYP11B2, CYP1A2, CYP24A1, CYP27B1, CYP3A4, DDIT3, DGAT1, DGKE, DHFR, DIO2, DNM3, DPEP1, DPP4, DRD1, DRD2, DSG1, EDNRA, EDNRB, EGF, EGFR, EGR1, ELANE, ENO1, EPHA3, ESR1, ESR2, ETFDH, F10, F2, F3, F8, F9, FAAH, FABP1, FABP12, FABP2, FAH, FASLG, FASN, FCGRT, FCN1, FCN2, FGA, FGF1, FGF2, FGF23, FGFR1, FLT4, FN1, FOS, FOXO1, FOXP3, FUBP3, FUT2, FYN, G6PC1, GAD2, GAL, GATA3, GC, GCG, GCK, GH1, GHR, GHRL, GHSR, GIP, GLP1R, GNAI1, GPR162, GPT, GRB2, GSR, GSTP1, GZMA, HADHA, HCRT, HDAC1, HERC5, HIF1A, HLA-B, HLA-C, HLA-DQA1, HLA-DRB1, HLA-E, HLA-G, HMGB1, HMGCR, HP, HSD11B1, HSD11B2, HSP90AA1, HSP90B1, HSPD1, HSPG2, HTR1A, HTR1B, HTR2A, HTR3A, HTR4, HTT, IAPP, ICAM1, IDH1, IER3, IFIH1, IFNA1, IFNA2, IFNB1, IFNG, IGF1, IGF1R, IGF2, IGFBP1, IGFBP3, IKBKE, IL10, IL11, IL12RB2, IL13, IL17A, IL18, IL1A, IL1B, IL2, IL21, IL2RA, IL32, IL4, IL5, IL6, IL6ST, IL7, INHA, INS, INSR, IRF1, IRF3, IRF7, ITCH, ITGA3, ITGA4, ITGA5, ITGAV, ITGB1, ITGB3, ITIH4, IVNS1ABP, JUN, KDR, KIR2DL3, KIR3DL1, KNG1, KRT18, KRT8, LACTB, LAMP1, LAMP2, LAP3, LBP, LEP, LEPR, LGALS3, LGALS9, LIPC, LIPE, LPA, LPL, LRRK2, LTA, LTF, MAPK1, MAPK14, MAPK3, MAPK8, MAPT, MARCHF8, MASP1, MASP2, MAVS, MBL2, MBP, MC3R, MC4R, MDH2, MDM2, MFGE8, MMP7, MMP9, MSMB, MT-CO1, MT-CO3, MT-CYB, MT-ND4, MTHFR, MTOR, MTTP, MUC13, MUC5AC, MX1, MYD88, NEDD4L, NEU1, NFKB1, NFKBIA, NLK, NLRP12, NLRP3, NOD2, NOS2, NOS3, NPM1, NPPA, NPPB, NPY, NR1H2, NR1H4, NR1I2, NR3C1, ODC1, OPRM1, ORM1, OSM, OTC, OXT, P4HB, PABPC4, PAH, PAK1, PCNA, PDGFRA, PECAM1, PGR, PIK3CG, PIK3R1, PIK3R2, PLAT, PLCB1, PLG, PLIN1, PNLIP, PNPLA2, PNPLA3, POMC, POR, PPARA, PPARG, PPIG, PPP1R14A, PPP3CA, PPY, PRDX5, PRF1, PRKAA2, PRKCE, PRKCQ, PRKN, PRKRA, PRNP, PRSS1, PSEN1, PSMD4, PTGS1, PTGS2, PTH, PTHLH, PTK2, PTPN11, PTPN3, PTX3, PYY, RAPGEF1, RB1, RBP4, RECK, RELA, REN, RHO, RHOA, RIGI, RNASE3, RNASEL, RPS6KB1, RSAD2, RUNX1, S100A12, S100A8, S100A9, SAA1, SCGB1A1, SDHB, SELE, SELP, SERPINA3, SERPINB1, SERPINC1, SERPINE1, SFTPA1, SFTPD, SH2D3A, SIRT1, SLC11A1, SLC17A5, SLC2A4, SLC5A2, SLC6A2, SLC6A3, SLC6A4, SLC7A5, SLC9A3, SLCO2A1, SLPI, SNCA, SOCS3, SOD1, SRC, SRD5A1, SREBF1, SST, ST3GAL4, STAT1, STAT2, STAT3, STAU1, STEAP4, STIM1, TARDBP, TBK1, TCN2, TF, TFAP2A, TGFA, TGFB1, TGFBR3, THBD, THY1, TJP1, TJP3, TLR2, TLR3, TLR4, TLR5, TLR7, TLR8, TLR9, TMPRSS11D, TMPRSS2, TNF, TNFRSF1A, TNFRSF9, TNFSF10, TNFSF13B, TNNT2, TP53, TPSAB1, TRAF3, TRIM21, TRIM25, TTR, TUBB, TXN, VCAM1, VDR, VEGFA, VIM, VIP, VKORC1, VPS36, VTN, VWF, XDH

Column: 41598_2024_70059_MOESM3_ESM.xls-targets-Unnamed_2
Genes (126): ACE2, ACTA1, ACTB, ADRB2, AGTR1, AHR, APOA1, APOB, BCL2, CASP3, CAT, CAV1, CCL2, CD40LG, CDK2, CDKN1B, CDKN2A, CEBPB, CES1, CFTR, CHRM3, CRP, CTSD, CXCL10, CXCL2, CXCL8, CYP1A2, CYP24A1, CYP3A4, DPP4, DRD1, DRD2, EGF, EGFR, ESR1, ESR2, F2, F3, FN1, FOS, GCK, GH1, GHR, GPT, GSTP1, HERC5, HIF1A, HMGCR, HSD11B1, HSD11B2, HSP90AA1, ICAM1, IFNA1, IFNB1, IFNG, IGF1R, IGF2, IGFBP3, IL10, IL13, IL1A, IL1B, IL2, IL4, IL6, INS, INSR, IRF1, JUN, KDR, LEPR, LGALS3, MAPK1, MAPK14, MAPK3, MAPK8, MDM2, MMP9, MT-CO1, MT-CO3, MTTP, NFKB1, NFKBIA, NOS2, NOS3, NPPB, NR1H4, NR1I2, NR3C1, ODC1, P4HB, PGR, PIK3CG, PLAT, POR, PPARA, PPARG, PPP3CA, PTGS1, PTGS2, RB1, RELA, RHO, RHOA, SELE, SELP, SERPINE1, SFTPD, SIRT1, SLC2A4, SLC6A2, SLC6A3, SLC6A4, SLPI, SOD1, SREBF1, STAT1, STAT3, TGFB1, THBD, TNF, TP53, VCAM1, VEGFA, VKORC1, XDH

Column: 41598_2024_70059_MOESM4_ESM.csv--Table_S4_90_PPI_String_Interactions; 41598_2024_70059_MOESM4_ESM.csv--Unnamed_1
Genes (90): ACE2, ACTB, AGTR1, AHR, APOA1, APOB, CASP3, CAV1, CCL2, CD40LG, CDK2, CDKN1B, CEBPB, CRP, CTSD, CXCL10, CXCL2, CXCL8, DPP4, EGF, EGFR, ESR1, ESR2, F2, F3, FN1, FOS, GCK, GH1, GHR, GPT, HIF1A, HMGCR, HSD11B1, HSD11B2, HSP90AA1, ICAM1, IFNA1, IFNB1, IFNG, IGF1R, IGF2, IL10, IL13, IL1A, IL1B, IL2, IL4, IL6, INS, INSR, IRF1, KDR, LEPR, MAPK1, MAPK14, MAPK3, MAPK8, MDM2, MMP9, MTTP, NFKB1, NFKBIA, NOS2, NOS3, NR3C1, P4HB, PGR, PLAT, PPARA, PPARG, PTGS1, PTGS2, RB1, RELA, RHOA, SELE, SELP, SERPINE1, SIRT1, SLC2A4, SREBF1, STAT1, STAT3, TGFB1, THBD, TNF, TP53, VCAM1, VEGFA

Column: 41598_2024_70059_MOESM6_ESM.xls-MCODE_Clusters-Unnamed_3; 41598_2024_70059_MOESM6_ESM.xls-MCODE_Clusters-Unnamed_5
Genes (37): ACTB, APOB, CASP3, CCL2, CXCL10, CXCL2, CXCL8, EGFR, ESR1, ESR2, FOS, HIF1A, HSD11B1, HSD11B2, ICAM1, IFNB1, IFNG, IL10, IL13, IL1A, IL1B, IL2, IL4, IL6, INS, MAPK1, MAPK14, MAPK3, MMP9, MTTP, NR3C1, P4HB, PPARG, STAT1, STAT3, TGFB1, TNF
